Paper: PMC12530877
Source: Rummagene, which extracts columns of genes from supplementary tables. Genes are given as human symbols even where the study used another organism, and not in the table's order.

Column: CPHC-26-e202500455-s001.pdf-0-S25
Genes (6): HTR1E, RPS29, RPS26, RPS28, FAU, RPS27

Column: CPHC-26-e202500455-s001.pdf-1-Unnamed_0
Genes (7): RPS16, RPS18, RPS17, RPS21, RPS20, RPS23, RPS19

Column: CPHC-26-e202500455-s001.pdf-2-Unnamed_0
Genes (7): RPS27, RPS29, HTR1E, RPS28, FAU, RPS26, RPS25
